Paper: PMC3665427
Source: Rummagene, which extracts columns of genes from supplementary tables. Genes are given as human symbols even where the study used another organism, and not in the table's order.

Column: v1.xml-Table_2-Rat
Genes (7): ANKRD11, RPS17, ARHGEF15, CD6, F12, DIO2, PSMD1

Column: v1.xml-Table_4-Rat
Genes (7): ANKRD11, DIO2, ARHGEF15, PSMD1, CD6, F12, RPS16
